Paper: PMC8218632
Source: Rummagene, which extracts columns of genes from supplementary tables. Genes are given as human symbols even where the study used another organism, and not in the table's order.

Column: fonc-11-595099.nxml--ID
Caption: and MAPK9 were low-risk genes, and TP63, ULK3, and CTSL were high-risk genes ( **Table 1**)  Risk prognosis model table. HSPA8 and MAPK9 are low-risk genes and TP63, ULK3, and CTSL are high-risk genesHSPA8TP63ULK3MAPK9CTSL
Genes (5): CTSL HSPA8 MAPK9 TP63 ULK3
